Paper: PMC7573565
Source: Rummagene, which extracts columns of genes from supplementary tables. Genes are given as human symbols even where the study used another organism, and not in the table's order.

Column: Table_1.XLS-Suppl_Data-Unnamed_1; Table_1.XLS-Suppl_Data-Unnamed_11
Caption: that was developed in part from analysis of several breast cancer studies (46) (see **Supplementary Data File 1**)  Click here for additional data file
Genes (49): ACOT7, ADM, ALDOA, ANKRD37, ANLN, BNIP3, CA9, CDKN3, CHCHD2, CORO1C, CTSV, DDIT4, ENO1, ESRP1, GAPDH, GPI, HILPDA, HK2, KIF20A, KIF4A, LDHA, LRRC42, MAD2L2, MAP7D1, MCTS1, MIF, MRGBP, MRPL13, MRPL15, MRPS17, NDRG1, P4HA1, PFKP, PGAM1, PGK1, PSMA7, PSRC1, SEC61G, SHCBP1, SLC16A1, SLC25A32, SLC2A1, TPI1, TUBA1B, TUBA1C, TUBB6, UTP11, VEGFA, YKT6

Column: Table_1.XLS-Suppl_Data-Unnamed_6
Caption: that was developed in part from analysis of several breast cancer studies (46) (see **Supplementary Data File 1**)  Click here for additional data file
Genes (46): ACOT7, ADM, ALDOA, ANKRD37, ANLN, BNIP3, CA9, CDKN3, CHCHD2, CORO1C, DDIT4, ENO1, ESRP1, GAPDH, GPI, HK2, KIF20A, KIF4A, LDHA, LRRC42, MAD2L2, MAP7D1, MCTS1, MIF, MRPL13, MRPL15, MRPS17, NDRG1, P4HA1, PFKP, PGAM1, PGK1, PSMA7, PSRC1, SEC61G, SHCBP1, SLC16A1, SLC25A32, SLC2A1, TPI1, TUBA1B, TUBA1C, TUBB6, UTP11, VEGFA, YKT6
